Paper: PMC5065589
Source: Rummagene, which extracts columns of genes from supplementary tables. Genes are given as human symbols even where the study used another organism, and not in the table's order.

Column: 439_2016_1733_MOESM5_ESM.xlsx-Input_gene_list-Supplementary_Table_5_Slim_GO_term_analysis_and_gene_clustering; 439_2016_1733_MOESM5_ESM.xlsx-Input_gene_list-Unnamed_1; 439_2016_1733_MOESM5_ESM.xlsx-Super_Clustering_Summary-Unnamed_1
Caption: Slim GO term analysis and gene clustering. (XLSX 23 kb)
Genes (26): AXIN2, BCOR, CDH1, CHD7, FGF8, FGFR1, IRF6, KDM6A, KISS1R, KMT2D, MSX1, NECTIN1, OFD1, PAX9, PITX2, PTCH1, SATB2, TBX22, TGFA, TGFB3, TGFBR1, TGFBR2, TP63, TWIST1, WNT3, WNT5A

Column: 439_2016_1733_MOESM6_ESM.xlsx-Table_of_Loci-Unnamed_1
Caption: Genomic loci identified from the included articles and their encompassed genes. (XLSX 39 kb)
Genes (535): ABL2, ACBD6, ACKR1, ACP6, ADAM15, ADAMTS4, ADAMTSL4, ADAR, ADCY10, AIM2, ALDH9A1, ANGPTL1, ANKRD34A, ANKRD35, ANKRD45, ANP32E, ANXA9, APCS, APH1A, APOA2, APOBEC4, AQP10, ARHGAP30, ARHGEF11, ARHGEF2, ARNT, ARPC5, ASH1L, ASTN1, ATF6, ATP1A2, ATP1A4, ATP1B1, ATP8B2, AXDND1, B4GALT3, BCAN, BCL9, BGLAP, BLZF1, BNIPL, BOLA1, BRINP2, C1orf105, C1orf21, C1orf226, C1orf54, C1orf56, C2CD4D, CA14, CACNA1E, CACYBP, CADM3, CASQ1, CCDC181, CCDC190, CCT3, CD160, CD1A, CD1B, CD1C, CD1D, CD1E, CD244, CD247, CD48, CD5L, CD84, CDC42SE1, CELF3, CENPL, CEP350, CERS2, CFAP126, CFAP141, CFAP45, CGN, CHD1L, CHRNB2, CHTOP, CIART, CKS1B, CLK2, COLGALT2, COP1, COPA, CRABP2, CRCT1, CREB3L4, CREG1, CRNN, CRP, CRTC2, CTSK, CTSS, DAP3, DARS2, DCAF6, DCAF8, DCST1, DCST2, DDR2, DEDD, DENND4B, DHX9, DNM3, DPM3, DPT, DUSP12, DUSP23, ECM1, EDEM3, EFNA1, EFNA3, EFNA4, ENSA, ENTREP3, ETV3, ETV3L, F11R, F5, FAM163A, FAM20B, FAM78B, FASLG, FCER1A, FCER1G, FCGR1A, FCGR2A, FCGR2B, FCGR2C, FCGR3A, FCGR3B, FCRL1, FCRL2, FCRL3, FCRL4, FCRL5, FCRL6, FCRLA, FCRLB, FDPS, FIRRM, FLAD1, FLG, FLG2, FMO1, FMO2, FMO3, FMO4, FMO5, GABPB2, GATAD2B, GBA1, GJA5, GJA8, GLMP, GLUL, GOLPH3L, GON4L, GORAB, GPA33, GPATCH4, GPHRA, GPHRB, GPR161, GPR52, H2AC18, H2AC19, H2AC20, H2AC21, H2BC18, H2BC21, H3C13, H3C14, H3C15, H4C14, H4C15, HAPLN2, HAX1, HCN3, HDGF, HJV, HMCN1, HORMAD1, HRNR, HSD17B7, HSPA6, HYDIN, IER5, IFI16, IGSF8, IGSF9, IL6R, ILDR2, ILF2, INSRR, INTS3, IQGAP3, ISG20L2, ITGA10, ITLN1, ITLN2, IVL, IVNS1ABP, JTB, KCNJ10, KCNJ9, KCNN3, KHDC4, KIAA0040, KIAA1614, KIFAP3, KIRREL1, KLHDC9, KLHL20, KPLCE, KPRP, KRTCAP2, LAMC1, LAMC2, LAMTOR2, LCE1A, LCE1B, LCE1C, LCE1D, LCE1E, LCE1F, LCE2A, LCE2B, LCE2C, LCE2D, LCE3A, LCE3B, LCE3C, LCE3D, LCE3E, LCE4A, LCE5A, LCE6A, LELP1, LENEP, LHX4, LINGO4, LIX1L, LMNA, LMX1A, LRRC52, LRRC71, LTAP1, LY9, LYSMD1, MAEL, MCL1, MEF2D, METTL13, METTL18, METTL25B, MEX3A, MGST3, MINDY1, MLLT11, MNDA, MPC2, MPZ, MPZL1, MR1, MROH9, MRPL24, MRPL9, MRPS14, MRPS21, MSTO1, MTMR11, MTX1, MUC1, MYOC, NAXE, NBPF10, NBPF11, NBPF12, NBPF14, NBPF15, NBPF20, NBPF9, NCF2, NCSTN, NDUFS2, NECTIN4, NES, NHLH1, NIBAN1, NIT1, NME7, NMNAT2, NOS1AP, NPHS2, NPL, NPR1, NR1I3, NTMT2, NTRK1, NUDT17, NUDT4B, NUF2, NUP210L, OAZ3, OLFML2B, OR10J1, OR10J5, OR10K1, OR10K2, OR10R2, OR10T2, OR10X1, OR10Z1, OR6K2, OR6K3, OR6K6, OR6N1, OR6N2, OR6P1, OR6Y1, OTUD7B, PAPPA2, PAQR6, PBX1, PBXIP1, PCP4L1, PDE4DIP, PDZK1, PEA15, PEAR1, PEX11B, PEX19, PFDN2, PGLYRP3, PGLYRP4, PI4KB, PIAS3, PIGC, PIGM, PIP5K1A, PKLR, PLEKHO1, PMF1, PMF1-BGLAP, PMVK, POGK, POGZ, POLR3C, POLR3GL, POU2F1, POU5F1B, PPIAL4C, PPIAL4D, PPIAL4E, PPIAL4F, PPIAL4G, PPOX, PRCC, PRDX6, PRKAB2, PRPF3, PRR9, PRRC2C, PRRX1, PRUNE1, PSMB4, PSMD4, PYGO2, PYHIN1, QSOX1, RAB13, RAB25, RABGAP1L, RALGPS2, RASAL2, RBM8A, RC3H1, RCSD1, RFX5, RGL1, RGS16, RGS4, RGS5, RGS8, RGSL1, RHBG, RIIAD1, RIT1, RNASEL, RNF115, RNF2, RORC, RPRD2, RPS27, RPTN, RUMY3, RUMY4, RUSC1, RXFP4, RXRG, S100A1, S100A10, S100A11, S100A12, S100A13, S100A14, S100A16, S100A2, S100A3, S100A4, S100A5, S100A6, S100A7, S100A7A, S100A8, S100A9, SCAMP3, SCNM1, SCYL3, SDHC, SEC16B, SELE, SELENBP1, SELL, SELP, SEMA4A, SEMA6C, SERPINC1, SETDB1, SF3B4, SFT2D2, SH2D1B, SH2D2A, SHC1, SHCBP1L, SHE, SLAMF1, SLAMF6, SLAMF7, SLAMF8, SLAMF9, SLC19A2, SLC25A44, SLC27A3, SLC39A1, SLC50A1, SLC9C2, SMCP, SMG5, SMG7, SNAPIN, SNX27, SOAT1, SPATA46, SPRR1A, SPRR1B, SPRR2A, SPRR2B, SPRR2D, SPRR2E, SPRR2F, SPRR2G, SPRR3, SPRR4, SPTA1, SRGAP2B, SSR2, STX6, SUCO, SV2A, SWT1, SYT11, TADA1, TAGLN2, TARS2, TBX19, TCHH, TCHHL1, TDRD10, TDRD5, TDRKH, TEDDM1, TEX35, THBS3, THEM4, THEM5, TIPE2, TIPRL, TMCO1, TMEM79, TMOD4, TNFAIP8L2-SCNM1, TNFSF18, TNFSF4, TNN, TNR, TOMM40L, TOR1AIP1, TOR1AIP2, TOR3A, TPM3, TRIM46, TRMT1L, TSACC, TSEN15, TSTD1, TTC24, TUFT1, TXNIP, UAP1, UBAP2L, UBE2Q1, UBQLN4, UCK2, UFC1, UHMK1, USF1, USP21, VAMP4, VANGL2, VHLL, VPS45, VPS72, VSIG8, XCL1, XCL2, XPR1, YY1AP1, ZBTB37, ZBTB7B, ZNF648, ZNF687

Column: 439_2016_1733_MOESM6_ESM.xlsx-Table_of_Loci-Unnamed_2
Caption: Genomic loci identified from the included articles and their encompassed genes. (XLSX 39 kb)
Genes (150): ADIPOR1, ADORA1, ANGEL2, ARL8A, ASCL5, ATF3, ATP2B4, AVPR1B, BATF3, BLACAT1, BTG2, C1orf116, C1orf74, C4BPA, C4BPB, CACNA1S, CAMK1G, CAMSAP2, CD34, CD46, CD55, CDK18, CHI3L1, CHIT1, CNTN2, CR1, CR1L, CR2, CSRP1, CTSE, CYB5R1, DDX59, DSTYK, DTL, DYRK3, EIF2D, ELF3, ELK4, ETNK2, FCAMR, FCMR, FLVCR1, FMOD, G0S2, GARIN4, GOLT1A, GPR25, GPR37L1, HHAT, HSD11B1, HTT, IGFN1, IKBKE, IL10, IL19, IL20, IL24, INAVA, INTS7, IPO9, IRF6, KCNH1, KDM5B, KIF14, KIF21B, KISS1, KLHDC8A, KLHL12, LAD1, LAMB3, LAX1, LEMD1, LGR6, LMOD1, LPGAT1, LRRN2, MAPKAPK2, MDM4, MYBPH, MYOG, NAV1, NEK2, NENF, NFASC, NR5A2, NSL1, NUAK2, NUCKS1, OPTC, PACC1, PFKFB2, PHLDA3, PIGR, PIK3C2B, PKP1, PLEKHA6, PLXNA2, PM20D1, PPFIA4, PPP1R12B, PPP1R15B, PPP2R5A, PRELP, PROX1, PTPN14, PTPN7, PTPRC, RAB29, RAB7B, RABIF, RASSF5, RBBP5, RCOR3, RD3, REN, RHEX, RNPEP, RPS6KC1, RUMY1, SERTAD4, SHISA4, SLC26A9, SLC30A1, SLC41A1, SLC45A3, SLC60A1, SMYD2, SNRPE, SOX13, SPATA45, SRGAP2, SYT14, SYT2, TATDN3, TIMM17A, TMCC2, TMEM183A, TMEM81, TMEM9, TNNI1, TNNT2, TRAF3IP3, TRAF5, UBE2T, UTP25, VASH2, YOD1, ZBED6, ZC3H11A, ZNF281

Column: 439_2016_1733_MOESM6_ESM.xlsx-Table_of_Loci-Unnamed_3
Caption: Genomic loci identified from the included articles and their encompassed genes. (XLSX 39 kb)
Genes (184): ADIPOR1, ADORA1, AIDA, ANGEL2, ARL8A, ASCL5, ATF3, ATP2B4, AVPR1B, BATF3, BLACAT1, BPNT1, BROX, BTG2, C1orf115, C1orf116, C1orf74, C4BPA, C4BPB, CACNA1S, CAMK1G, CAMSAP2, CAPN2, CAPN8, CCDC185, CD34, CD46, CD55, CDK18, CENPF, CHI3L1, CHIT1, CNTN2, CR1, CR1L, CR2, CSRP1, CTSE, CYB5R1, DDX59, DISP1, DSTYK, DTL, DUSP10, DYRK3, EIF2D, ELF3, ELK4, EPRS1, ESRRG, ETNK2, FAM177B, FCAMR, FCMR, FLVCR1, FMOD, G0S2, GARIN4, GOLT1A, GPATCH2, GPR25, GPR37L1, HHAT, HHIPL2, HLX, HSD11B1, HTT, IARS2, IGFN1, IKBKE, IL10, IL19, IL20, IL24, INAVA, INTS7, IPO9, IRF6, KCNH1, KCNK2, KCTD3, KDM5B, KIF14, KIF21B, KISS1, KLHDC8A, KLHL12, LAD1, LAMB3, LAX1, LEMD1, LGR6, LMOD1, LPGAT1, LRRN2, LYPLAL1, MAPKAPK2, MARK1, MDM4, MIA3, MTARC1, MTARC2, MYBPH, MYOG, NAV1, NEK2, NENF, NFASC, NR5A2, NSL1, NUAK2, NUCKS1, OPTC, PACC1, PFKFB2, PHLDA3, PIGR, PIK3C2B, PKP1, PLEKHA6, PLXNA2, PM20D1, PPFIA4, PPP1R12B, PPP1R15B, PPP2R5A, PRELP, PROX1, PTPN14, PTPN7, PTPRC, RAB29, RAB3GAP2, RAB7B, RABIF, RASSF5, RBBP5, RCOR3, RD3, REN, RHEX, RNPEP, RPS6KC1, RRP15, RUMY1, SERTAD4, SHISA4, SLC26A9, SLC30A1, SLC30A10, SLC41A1, SLC45A3, SLC60A1, SMYD2, SNRPE, SOX13, SPATA17, SPATA45, SRGAP2, SUSD4, SYT14, SYT2, TAF1A, TATDN3, TGFB2, TIMM17A, TLR5, TMCC2, TMEM183A, TMEM81, TMEM9, TNNI1, TNNT2, TP53BP2, TRAF3IP3, TRAF5, UBE2T, USH2A, UTP25, VASH2, YOD1, ZBED6, ZC3H11A, ZNF281

Column: 439_2016_1733_MOESM6_ESM.xlsx-Table_of_Loci-Unnamed_4
Caption: Genomic loci identified from the included articles and their encompassed genes. (XLSX 39 kb)
Genes (122): ABI2, AGPS, AKAP19, ALS2, ANKAR, ANKRD44, AOX1, ASNSD1, BMPR2, BOLL, BZW1, C2orf66, C2orf69, CALCRL, CARF, CASP10, CASP8, CATSPERT, CAVIN2, CCDC141, CCDC150, CD28, CDK15, CERKL, CFLAR, CLK1, COL3A1, COL5A2, COQ10B, CP, CTLA4, CWC22, CYP20A1, DNAH7, DNAJC10, DUSP19, FAM117B, FAM171B, FKBP7, FLACC1, FRZB, FSIP2, FTCDNL1, FZD7, GLS, GTF3C3, GULP1, HECW2, HIBCH, HNRNPA3, HSPD1, HSPE1, HSPE1-MOB4, HYCC2, ICA1L, ICOS, IFT70A, INPP1, ITGA4, ITGAV, ITPRID2, KCTD18, KIAA2012, MARS2, MFSD6, MOB4, MPP4, MSTN, MYO1B, NAB1, NABP1, NBEAL1, NCKAP1, NDUFB3, NEMP2, NEUROD1, NFE2L2, NIF3L1, NOP58, NUP35, ORC2, ORMDL1, OSBPL6, OSGEPL1, PDE11A, PDE1A, PGAP1, PJVK, PLCL1, PLEKHA3, PMS1, PPIL3, PPP1R1C, PRKRA, RAPH1, RBM45, RFTN2, SATB2, SESTD1, SF3B1, SGO2, SLC39A10, SLC40A1, SPATS2L, STAT1, STAT4, STK17B, STRADB, SUMO1, TFPI, TMEFF2, TMEM237, TRAK2, TTN, TYW5, UBE2E3, WDR12, WDR75, ZC3H15, ZNF385B, ZNF804A, ZSWIM2

Column: 439_2016_1733_MOESM6_ESM.xlsx-Table_of_Loci-Unnamed_5
Caption: Genomic loci identified from the included articles and their encompassed genes. (XLSX 39 kb)
Genes (61): ABCC5, ABCF3, ADIPOQ, AHSG, ALG3, AP2M1, B3GNT5, BCL6, C3orf70, CAMK2N2, CHRD, CLCN2, CRYGS, DGKG, DNAJB11, DVL3, ECE2, EHHADH, EIF2B5, EIF4A2, EIF4G1, EPHB3, ETV5, FAM131A, FETUB, HRG, HTR3C, HTR3D, HTR3E, HTT, IGF2BP2, KLHL24, KLHL6, KNG1, LAMP3, LIPH, LPP, MAGEF1, MAP3K13, MAP6D1, MASP1, MCCC1, MCF2L2, PARL, POLR2H, PSMD2, RFC4, RPL39L, RTP1, RTP2, RTP4, SENP2, SST, ST6GAL1, TBCCD1, THPO, TMEM41A, TRA2B, VPS8, VWA5B2, YEATS2

Column: 439_2016_1733_MOESM6_ESM.xlsx-Table_of_Loci-Unnamed_6
Caption: Genomic loci identified from the included articles and their encompassed genes. (XLSX 39 kb)
Genes (61): ADD1, ADRA2C, ASPNAT, ATP5ME, CFAP99, CP, CPLX1, CTBP1, DGKQ, DOK7, FAM193A, FAM53A, FGFR3, FGFRL1, GAK, GRK4, HAUS3, HGFAC, HTT, IDUA, LETM1, LRPAP1, LYAR, MAEA, MSANTD1, MXD4, MYL5, NELFA, NICOL1, NKX1-1, NOP14, NSD2, NSG1, OTOP1, PCGF3, PDE6B, PIGG, POLN, RGS12, RNF212, RNF4, SH3BP2, SLBP, SLC26A1, SLC49A3, SLC75A1, SPON2, STX18, TACC3, TMEM128, TMEM129, TMEM175, TNIP2, UVSSA, ZBTB49, ZFYVE28, ZNF141, ZNF595, ZNF718, ZNF721, ZNF732

Column: 439_2016_1733_MOESM6_ESM.xlsx-Table_of_Loci-Unnamed_8; 439_2016_1733_MOESM6_ESM.xlsx-Table_of_Loci-Unnamed_9
Caption: Genomic loci identified from the included articles and their encompassed genes. (XLSX 39 kb)
Genes (121): AARS1, ACD, AGRP, AP1G1, ATP6V0D1, ATXN1L, B3GNT9, C16orf86, CA7, CALB2, CARMIL2, CBFB, CDH1, CDH16, CDH3, CENPT, CES2, CES3, CES4A, CHST4, CHTF8, CIAO2B, CLEC18A, CLEC18C, CMTM3, CMTM4, CMTR2, COG4, COG8, CP, CTCF, CTRL, CYB5B, DDX19A, DDX19B, DDX28, DHODH, DHX38, DPEP2, DPEP3, DUS2, DYNC1LI2, E2F4, EDC4, ELMO3, ENKD1, ESRP2, EXOC3L1, EXOSC6, FBXL8, FCSK, FHOD1, GFOD2, HAS3, HP, HPR, HSD11B2, HSF4, HYDIN, IL34, IST1, KCTD19, LCAT, LRRC36, MARVELD3, MATCAP1, MTSS2, NAE1, NFAT5, NFATC3, NIP7, NOB1, NOL3, NQO1, NRN1L, NUTF2, PARD6A, PDF, PDP2, PDPR, PHAF1, PHLPP2, PKD1L3, PLA2G15, PLEKHG4, PMFBP1, PRMT7, PSKH1, PSMB10, RANBP10, RIPOR1, RRAD, SF3B3, SLC12A4, SLC7A6, SLC7A6OS, SLC9A5, SMPD3, SNTB2, ST3GAL2, TANGO6, TAT, TERB1, TERF2, THAP11, TMED6, TMEM208, TPPP3, TRADD, TSNAXIP1, TXNL4B, UTP4, VAC14, VPS4A, WWP2, ZDHHC1, ZFHX3, ZFP90, ZNF19, ZNF23, ZNF821

Column: 439_2016_1733_MOESM6_ESM.xlsx-Table_of_Loci-Unnamed_10
Caption: Genomic loci identified from the included articles and their encompassed genes. (XLSX 39 kb)
Genes (122): AARS1, ACD, AGRP, AP1G1, ATP6V0D1, ATXN1L, B3GNT9, C16orf86, CA7, CALB2, CARMIL2, CBFB, CDH1, CDH16, CDH3, CENPT, CES2, CES3, CES4A, CHST4, CHTF8, CIAO2B, CLEC18A, CLEC18C, CMTM3, CMTM4, CMTR2, COG4, COG8, CP, CTCF, CTRL, CYB5B, DDX19A, DDX19B, DDX28, DHODH, DHX38, DPEP2, DPEP3, DUS2, DYNC1LI2, E2F4, EDC4, ELMO3, ENKD1, ESRP2, EXOC3L1, EXOSC6, FBXL8, FCSK, FHOD1, GFOD2, HAS3, HP, HPR, HSD11B2, HSF4, HTT, HYDIN, IL34, IST1, KCTD19, LCAT, LRRC36, MARVELD3, MATCAP1, MTSS2, NAE1, NFAT5, NFATC3, NIP7, NOB1, NOL3, NQO1, NRN1L, NUTF2, PARD6A, PDF, PDP2, PDPR, PHAF1, PHLPP2, PKD1L3, PLA2G15, PLEKHG4, PMFBP1, PRMT7, PSKH1, PSMB10, RANBP10, RIPOR1, RRAD, SF3B3, SLC12A4, SLC7A6, SLC7A6OS, SLC9A5, SMPD3, SNTB2, ST3GAL2, TANGO6, TAT, TERB1, TERF2, THAP11, TMED6, TMEM208, TPPP3, TRADD, TSNAXIP1, TXNL4B, UTP4, VAC14, VPS4A, WWP2, ZDHHC1, ZFHX3, ZFP90, ZNF19, ZNF23, ZNF821

Column: 439_2016_1733_MOESM6_ESM.xlsx-Table_of_Loci-Unnamed_11
Caption: Genomic loci identified from the included articles and their encompassed genes. (XLSX 39 kb)
Genes (123): ADA2, ADORA2A, AIFM3, ARVCF, ATP6V1E1, BCL2L13, BCR, BID, C22orf15, C22orf39, CABIN1, CCDC116, CCDC188, CCT8L2, CDC45, CECR2, CHCHD10, CLDN5, CLTCL1, COMT, CP, CRKL, CRYBB2, CRYBB3, DCAF5, DDT, DDTL, DERL3, DGCR2, DGCR6, DGCR6L, DGCR8, DRICH1, ESS2, GAB4, GGT1, GGT5, GGTLC2, GNAZ, GNB1L, GP1BB, GSC2, GSTT2, GSTT2B, GSTT4, GUCD1, HDHD5, HIC2, HIRA, IGLL1, IGLL5, IL17RA, KIAA1671, KLHL22, LHFPL7, LOC391322, LRRC74B, LRRC75B, LZTR1, MAPK1, MED15, MICAL3, MIF, MMP11, MRPL40, OR11H1, P2RX6, PEX26, PI4KA, PIWIL3, POTEH, PPIL2, PPM1F, PRAME, PRODH, RAB36, RANBP1, RGL4, RIMBP3, RIMBP3B, RIMBP3C, RSPH14, RTL10, RTN4R, SCARF2, SDF2L1, SEPTIN5, SERPIND1, SGSM1, SLC25A1, SLC25A18, SLC2A11, SLC7A4, SMARCB1, SNAP29, SNRPD3, SPECC1L, SUSD2, TANGO2, TBX1, THAP7, TMEM121B, TMEM191B, TMEM191C, TOP3B, TRMT2A, TSSK2, TUBA8, TXNRD2, UBE2L3, UFD1, UPB1, USP18, VPREB1, VPREB3, XKR3, YDJC, YPEL1, ZDHHC8, ZNF280A, ZNF280B, ZNF70, ZNF74

Column: 439_2016_1733_MOESM4_ESM.xlsx-Table_Candidate_Gene_Mutations-Supplementary_Table_4_Human_mutations_described_as_affecting_the_candidate_genes_reported_in_the_included_articles
Caption: Human mutations described as affecting the candidate genes reported in the included articles. (XLSX 28 kb)
Genes (13): AXIN2, BCOR, BMP4, CDH1, FGFR1, IRF6, MSX1, NECTIN1, OFD1, PAX9, SATB2, TBX22, TP63
